Source: Rummagene, which extracts columns of genes from supplementary tables. Genes are given as human symbols even where the study used another organism, and not in the table's order.

Genes (371): ABCA1 ACKR1 ACKR2 ACKR4 ACVR1 ACVR1B ACVR1C ACVR2A ACVR2B ACVRL1 ADAM17 ADCY7 ADCY9 ADGRE2 ADGRE5 ADGRG1 ADORA1 ADRA2A ADRA2B ADRB2 ADRB3 AGR2 AGTR1 ALCAM ALK ALOX5 AMFR APLNR AQP1 ASGR1 ASGR2 ATRN AXL BAMBI BCAM BEX3 BMPR1A BMPR2 C3AR1 C5AR1 C5AR2 CACHD1 CALCRL CATSPER1 CAV1 CCR1 CCR10 CCR2 CCR3 CCR4 CCR5 CCR7 CCR8 CCR9 CCRL2 CD109 CD151 CD19 CD1A CD1B CD2 CD200R1 CD226 CD247 CD27 CD28 CD36 CD3D CD3G CD4 CD40 CD44 CD46 CD47 CD63 CD69 CD72 CD74 CD79A CD81 CD82 CD9 CD93 CD96 CDH6 CELSR1 CHRM3 CLEC2D CMKLR1 CNTFR CNTN1 COL17A1 CR1 CRHR1 CSF1R CX3CR1 CXCR1 CXCR2 CXCR3 CXCR4 CXCR5 CXCR6 DCBLD2 DCHS1 DDR1 DPP4 DRD4 DSG2 DYSF EDA2R EDAR EDNRA EDNRB EFNA3 EGFR ENG ENPEP EPHA1 EPHA2 EPHA4 EPHB1 EPHB2 EPHB3 EPHB4 EPHB6 EPOR ERAP1 ERBB2 ERBB3 ERBB4 ESAM EZR F11R F2R F3 FAS FGFR1 FGFR2 FGFRL1 FLT1 FLT3 FLT4 FPR1 FPR2 FPR3 FZD1 FZD2 FZD3 FZD4 FZD5 FZD7 FZD9 GALR2 GJB2 GPC1 GPC2 GPC4 GPR162 GPR75 GPR84 GRIN2D HAVCR2 HFE HMMR HTR2A HTR6 ICOS IFITM1 IGF1R IGF2R IGFLR1 IL11RA IL12RB1 IL17RC IL27RA IL2RA IL2RG IL6R IL6ST IL7R INSR ITGA1 ITGA2 ITGA2B ITGA3 ITGA4 ITGA5 ITGA6 ITGA9 ITGAD ITGAL ITGAM ITGAV ITGAX ITGB1 ITGB2 ITGB3 ITGB4 ITGB5 ITGB6 ITGB7 ITGB8 JMJD6 KCNA3 KCNJ10 KCNJ15 KCNN4 KCNQ1 KCNQ3 KCNQ5 KDR KIDINS220 KIT KLRC1 KLRD1 KLRK1 LDLR LEPR LGR4 LGR6 LIFR LILRA4 LILRB1 LILRB2 LMBR1L LPAR3 LRP1 LRP11 LRP2 LRP5 LRP6 LRP8 LRRC4 LTBR LY96 LYVE1 MAGED1 MC1R MCAM MERTK MET MGRN1 MRC2 MSN MST1R MYLK NCSTN NECTIN2 NEO1 NGFR NOTCH1 NOTCH2 NOTCH3 NOTCH4 NRP1 NRP2 NRXN2 NT5E NTRK2 OGFR OXTR P2RY12 PDCD2 PDE1B PDGFRA PDGFRB PECAM1 PGAP6 PILRA PLAUR PLD2 PLPP6 PLSCR4 PLXNA1 PLXNA2 PLXNA3 PLXNA4 PLXNB1 PLXNB2 PLXNC1 PLXND1 PRLR PROCR PTGDR PTGDR2 PTGIR PTPRA PTPRC PTPRF PTPRS RAMP1 RAMP2 RAMP3 RIPK1 ROBO1 ROR1 RPSA RTN4R RXRA RYK S1PR1 S1PR3 S1PR4 SCARB1 SCARF1 SCN8A SDC1 SDC2 SDC3 SDC4 SELE SELL SELP SIGLEC10 SIRPA SIRPG SLC45A3 SLC5A11 SMAD3 SORL1 SORT1 SPN ST14 TACR2 TFRC TGFBR1 TGFBR2 TGFBR3 THBD THY1 TIE1 TIGIT TLR1 TLR2 TLR4 TLR6 TLR7 TMEM222 TMEM67 TNFRSF10A TNFRSF10B TNFRSF10C TNFRSF10D TNFRSF11A TNFRSF11B TNFRSF12A TNFRSF13B TNFRSF13C TNFRSF14 TNFRSF18 TNFRSF1A TNFRSF1B TNFRSF21 TNFRSF25 TNFRSF4 TNFRSF8 TNFRSF9 TRADD TRAF2 TREM1 TREM2 TSHR TSPAN1 TYRO3 TYROBP UNC5B VANGL1 VIPR1 VIPR2 XCR1 ZNRF3
Column: Table_3.XLSX-LigmyCAFs_RecepMyeloid-Unnamed_5
Caption: of TNBC analysis using LR hunting and SingleCellSignalR were listed in Supplementary Tables 2, **3**  Click here for additional data file

Genes (301): A2M ACTR2 ADAM10 ADAM12 ADAM15 ADAM17 ADAM28 ADAM9 ADM AFDN AGRN ANGPT1 ANOS1 ANXA1 APLN APOD APOE APP ARF1 ARPC5 ASIP AZGP1 B2M BGN BMP2 BMP4 BMP7 BMP8A BMP8B BST1 BST2 C1QA C3 C4A CALM1 CALM2 CALM3 CALR CCL11 CCL19 CCL2 CCL22 CCL3 CCL5 CCN1 CCN2 CD1D CD200 CD274 CD36 CD47 CD55 CD58 CD59 CD70 CD99 CFH CLCF1 COL11A1 COL14A1 COL16A1 COL18A1 COL1A1 COL1A2 COL3A1 COL4A1 COL4A2 COL4A4 COL5A1 COL5A2 COL5A3 COL6A1 COL6A2 COL6A3 COL7A1 COL8A1 COL9A3 COMP CSF1 CTF1 CTHRC1 CX3CL1 CXCL10 CXCL11 CXCL12 CXCL13 CXCL16 CXCL2 CXCL9 DCN DLK2 DSC2 DUSP18 EDIL3 EDN1 EFEMP1 EFEMP2 EFNA1 EFNA3 EFNA4 EFNB1 EFNB2 F10 F12 F13A1 FABP5 FADD FARP2 FAT4 FBLN1 FBLN2 FBN1 FGF1 FGF11 FGF14 FGF18 FGF2 FGF7 FLT3LG FN1 FST FYN GAL GAS6 GDF11 GNAI2 GNAS GPC3 GPC6 GPI GSTP1 HAS2 HBEGF HEBP1 HGF HMGB1 HRAS HSP90AA1 HSP90B1 HSPA1A HSPA8 HSPG2 IBSP ICAM1 ICAM2 ICAM3 IGF1 IGF2 IGFL2 IL11 IL15 IL16 IL17B IL33 IL34 IL5 IL7 INHBA INHBB IRAK4 ITGB2 ITGB3BP JAG1 JAM3 KITLG LAMA1 LAMA2 LAMA3 LAMA4 LAMA5 LAMB1 LAMB2 LAMB3 LAMC1 LGALS1 LGALS3BP LGALS9 LIN7C LIPC LPL LRPAP1 LTB LTBP1 LTBP3 LTF LUM MDK MELTF MFAP2 MFAP5 MFGE8 MMP1 MMP13 MMP2 MMP7 MMP9 MTMR4 NAMPT NID1 NLGN2 NPW NRG1 NTN1 NUCB2 NXPH3 P4HB PCSK9 PDCD1LG2 PDGFC PF4 PI3 PIGF PIP PKM PLAT PLAU PLTP PODXL2 POMC PROS1 PRSS23 PSAP PSEN1 PTDSS1 PTHLH PTN PVR QDPR RARRES2 RGMA RGMB RPS19 RPS27A RSPO1 RSPO3 RTN4 S100A1 S100A8 S100A9 SCT SELPLG SEMA3A SEMA3B SEMA3C SEMA3D SEMA4C SEMA4F SEMA4G SEMA5A SEMA6D SEMA7A SERPINE1 SERPINE2 SERPING1 SFRP1 SHANK1 SLIT2 SLPI SORBS1 SOST SPINK1 SPINT1 SPON2 SPTAN1 ST6GAL1 TCTN1 TFPI TGFB1 TGFB2 TGFB3 TGM2 TGS1 THBS1 THBS2 TIMP1 TIMP2 TIMP3 TLN1 TNC TNFSF10 TNFSF12 TNFSF13B TNFSF14 TNFSF4 TP53 TYROBP UBA52 UBB UBC VASP VCAM1 VCAN VCL VEGFA VEGFB VEGFC VIM WNT2 WNT5A WNT7B ZG16B
Column: Table_3.XLSX-LigmyCAFs_RecepMyeloid-Unnamed_8
Caption: of TNBC analysis using LR hunting and SingleCellSignalR were listed in Supplementary Tables 2, **3**  Click here for additional data file

Genes (294): ABCA1 ACKR2 ACVR1 ACVR1B ACVR2A ACVR2B ACVRL1 ADAM17 ADCY7 ADCY9 ADGRE2 ADGRE5 ADGRG1 ADGRL1 ADORA1 ADORA2B ADRA2A ADRA2B ADRB2 ALK AMFR ASGR1 ATRN AXL BAMBI BCAM BMPR1A BMPR2 C3AR1 C5AR1 C5AR2 CALCRL CATSPER1 CAV1 CCR1 CCR10 CCR2 CCR5 CCR7 CCRL2 CD109 CD151 CD19 CD1A CD1B CD2 CD200R1 CD22 CD226 CD247 CD27 CD36 CD3D CD3G CD4 CD40 CD44 CD46 CD47 CD63 CD69 CD74 CD79A CD80 CD81 CD82 CD9 CD93 CELSR1 CMKLR1 CR1 CSF1R CSF2RB CX3CR1 CXCR2 CXCR3 CXCR4 DCHS1 DDR1 DDR2 DSG2 DYSF EDNRA EDNRB EFNA3 EGFR ENG EPHA2 EPHA4 EPHB1 EPHB2 EPHB3 EPHB4 EPHB6 EPOR ERAP1 ERBB2 ESAM EZR F11R F2R F3 FAS FGFR1 FGFR4 FGFRL1 FLT1 FLT3 FPR1 FPR2 FPR3 FZD1 FZD2 FZD5 FZD6 FZD7 FZD9 GJB2 GP1BA GPC1 GPC2 GPC4 GPR84 GRIN2D HAVCR2 HFE HMMR IFITM1 IGF1R IGF2R IGFLR1 IL15RA IL17RB IL17RC IL2RA IL2RB IL2RG IL33R IL5RA IL6ST IL7R INSR ITGA1 ITGA2B ITGA4 ITGA5 ITGA6 ITGA7 ITGA9 ITGAD ITGAL ITGAM ITGAV ITGAX ITGB1 ITGB2 ITGB3 ITGB4 ITGB5 ITGB6 ITGB7 ITGB8 JMJD6 KCNA3 KCNJ10 KCNJ15 KCNN4 KCNQ1 KCNQ3 KEL KIT KLRC1 KLRD1 LDLR LEPR LGR4 LILRA4 LILRB1 LILRB2 LRP1 LRP11 LRP5 LRP8 LTBR LY96 MC1R MERTK MET MGRN1 MRC2 MSN MTTP MYLK NCSTN NECTIN2 NEO1 NOTCH1 NOTCH2 NOTCH3 NOTCH4 NPTN NRP1 NRP2 NRXN2 NTRK1 P2RY12 PDCD1 PDCD2 PDE1B PECAM1 PILRA PLAUR PLD2 PLPP6 PLSCR4 PLXNA1 PLXNA2 PLXNA3 PLXNB2 PLXNB3 PLXNC1 PLXND1 PRLR PROCR PTGIR PTH2R PTPRA PTPRC PTPRF PTPRS RAMP3 RET RHBDL2 RIPK1 ROBO1 ROR1 ROR2 RPSA RTN4R RXRA RYK S1PR1 S1PR3 S1PR4 SCARB1 SCARF1 SDC1 SDC2 SDC3 SDC4 SELL SIRPA SIRPG SMAD3 SORL1 SORT1 SPN SSTR2 ST14 TFRC TGFBR1 TGFBR2 TGFBR3 THBD THY1 TIGIT TLR1 TLR2 TLR4 TLR5 TLR6 TLR7 TMEM222 TMEM67 TNFRSF10A TNFRSF10B TNFRSF10C TNFRSF10D TNFRSF12A TNFRSF13B TNFRSF14 TNFRSF17 TNFRSF1A TNFRSF21 TNFRSF4 TNFRSF8 TRAF2 TREM1 TREM2 TSPAN1 TYROBP UNC5B VANGL1 XCR1
Column: Table_3.XLSX-LigmyCAFs_RecepMyeloid-Unnamed_9
Caption: of TNBC analysis using LR hunting and SingleCellSignalR were listed in Supplementary Tables 2, **3**  Click here for additional data file

Genes (260): A2M ACTR2 ADA ADAM10 ADAM12 ADAM15 ADAM17 ADAM23 ADAM9 ADM AFDN AGRN AMH ANGPT1 ANGPT2 ANGPTL2 ANOS1 ANXA1 APOD APOE APP ARF1 ARPC5 ASIP B2M BDNF BGN BMP4 BMP8A BST2 C1QA C1QTNF1 C1QTNF5 C3 C4A CALM1 CALM2 CALM3 CALR CCL2 CCL28 CCL5 CCN1 CCN2 CD14 CD200 CD47 CD55 CD58 CD59 CD99 CFH CKLF CLCF1 CLEC2B COL11A1 COL14A1 COL16A1 COL18A1 COL1A1 COL1A2 COL3A1 COL4A1 COL4A2 COL4A5 COL5A1 COL5A2 COL5A3 COL6A1 COL6A2 COL6A3 COL8A1 COMP CSF1 CTHRC1 CX3CL1 CXCL11 CXCL12 CXCL16 CXCL2 CXCL3 CXCL8 DCN DLL1 DLL3 DUSP18 ECM1 EDIL3 EFEMP1 EFEMP2 EFNA4 EFNB1 EFNB2 EREG F8 FABP5 FADD FARP2 FAT4 FBLN1 FBLN2 FBN1 FGF10 FGF14 FGF5 FGF7 FLT3LG FN1 FYN GAL GAS6 GDF11 GNAI2 GNAS GNB3 GPC6 GPI GSTP1 HAS2 HEBP1 HGF HMGB1 HRAS HSP90AA1 HSP90B1 HSPA1A HSPA8 HSPG2 ICAM1 ICAM2 ICAM3 IGF1 IGFBP4 IL15 IL16 IL17B IL18 IL7 INHBA IRAK4 ITGB3BP JAG1 JAM3 KITLG LAMA1 LAMA2 LAMA4 LAMB1 LAMB2 LAMC1 LGALS1 LGALS3BP LGALS8 LGALS9 LIN7C LPL LRPAP1 LTBP1 LTBP3 LUM MAPK1 MDK MELTF MFAP2 MFAP5 MFGE8 MICA MMP1 MMP13 MMP2 MMP9 MTMR4 NAMPT NID1 NID2 NLGN1 NRG1 NTNG1 NUCB2 OLFM2 OMG P4HB PDAP1 PDGFA PDGFC PDGFD PGF PIGF PKM PLAT PLAU PLTP PODXL2 POMC PROS1 PRSS23 PSAP PSEN1 PTDSS1 PTGS2 PTMA PTN PVR QDPR RARRES2 RGMA RGMB RPS19 RPS27A RSPO3 RTN4 SEMA3A SEMA3B SEMA3C SEMA4A SEMA4B SEMA4C SEMA4F SEMA5A SEMA6D SEMA7A SERPINE1 SERPINE2 SERPING1 SFRP1 SHANK1 SLIT2 SLIT3 SORBS1 SPON2 SPTAN1 ST6GAL1 TCTN1 TFPI TGFB1 TGFB3 TGM2 TGS1 THBS1 THBS2 TIMP1 TIMP2 TIMP3 TLN1 TNC TNFSF10 UBA52 UBB UBC ULBP2 VASP VCAM1 VCAN VCL VEGFB VEGFC VIM WNT2 YARS1 ZP3
Column: Table_3.XLSX-LigmyCAFs_RecepMyeloid-Unnamed_12
Caption: of TNBC analysis using LR hunting and SingleCellSignalR were listed in Supplementary Tables 2, **3**  Click here for additional data file

Genes (352): ABCA1 ACKR1 ACKR2 ACKR3 ACKR4 ACVR1 ACVR1B ACVR2A ACVR2B ACVRL1 ADAM17 ADCY1 ADCY7 ADCY9 ADGRB2 ADGRE2 ADGRE5 ADGRG1 ADGRL1 ADGRL2 ADRA2B ADRB2 ADRB3 AGTR1 ALK ALOX5 AMFR AMHR2 AQP1 AQP6 ASGR1 ASGR2 ATRN AVPR2 AXL BAMBI BEX3 BMPR1A BMPR2 C3AR1 C5AR1 C5AR2 CACHD1 CALCR CALCRL CATSPER1 CAV1 CCR1 CCR10 CCR2 CCR3 CCR4 CCR5 CCRL2 CD109 CD151 CD19 CD1A CD1B CD2 CD200R1 CD22 CD226 CD247 CD36 CD3D CD3G CD4 CD44 CD46 CD47 CD48 CD63 CD69 CD74 CD79A CD81 CD93 CD96 CDH10 CELSR1 CHRM3 CMKLR1 CMKLR2 CNTNAP1 COL13A1 CR1 CRHR1 CRLF1 CSF1R CSPG4 CX3CR1 CXCR1 CXCR2 CXCR3 CXCR4 CXCR6 DCBLD2 DCHS1 DDR1 DDR2 DPP4 DRD4 DYSF EDNRA EDNRB EFNA3 EGFR ENG EPHA1 EPHA2 EPHA5 EPHA6 EPHB1 EPHB2 EPHB3 EPHB4 EPHB6 EPOR ERAP1 ERBB2 ERBB3 EZR F11R F2R F3 FAS FGFR1 FGFR2 FLT1 FLT3 FPR1 FPR2 FPR3 FZD1 FZD2 FZD3 FZD4 FZD5 FZD6 FZD7 FZD8 FZD9 GALR2 GJB2 GP6 GPC1 GPC2 GPC4 GPIHBP1 GPR151 GPR162 GPR37L1 GPR75 GPR84 GRIN2C GRIN2D GRM1 HAVCR2 HFE HMMR IFITM1 IGF1R IGF2R IL15RA IL17RB IL17RC IL18BP IL18R1 IL18RAP IL2RA IL2RB IL2RG IL36R IL6ST IL7R INSR ITGA1 ITGA11 ITGA2 ITGA2B ITGA3 ITGA4 ITGA5 ITGA6 ITGA7 ITGA9 ITGAD ITGAL ITGAM ITGAV ITGAX ITGB1 ITGB2 ITGB3 ITGB4 ITGB5 ITGB6 ITGB7 ITGB8 JMJD6 KCNA3 KCND1 KCNJ10 KCNJ15 KCNN4 KCNQ1 KCNQ3 KCNQ5 KDR KLRC1 KLRC2 KLRD1 KLRF1 KLRK1 LDLR LEPR LGR4 LIFR LILRA4 LILRB1 LILRB2 LRP1 LRP4 LRP5 LRP6 LRP8 LRRC4C LY96 LYVE1 MAG MC1R MERTK MET MFRP MGRN1 MIP MRC2 MSN MTTP MYLK NCSTN NECTIN2 NEO1 NGFR NOTCH1 NOTCH2 NOTCH3 NOTCH4 NRP1 NRP2 NRXN2 NT5E NTRK1 OPRD1 P2RY12 PDE1A PDE1B PDE1C PDGFRA PDGFRB PECAM1 PILRA PLAUR PLD2 PLPP6 PLSCR4 PLXNA1 PLXNA2 PLXNA3 PLXNB1 PLXNB2 PLXNB3 PLXNC1 PLXND1 PTGDR PTGIR PTH2R PTPRA PTPRB PTPRC PTPRF PTPRS PTPRU RAMP2 RAMP3 RET RHBDL2 RIPK1 ROBO1 ROBO2 ROBO4 RPSA RTN4R RTN4RL1 RXRA S1PR1 S1PR3 S1PR4 SCARB1 SCARF1 SCTR SDC1 SDC2 SDC3 SDC4 SELL SELP SIRPG SLC45A3 SMAD3 SORL1 SORT1 SPN SSTR2 ST14 TBXA2R TFRC TGFBR1 TGFBR2 TGFBR3 THBD THY1 TIE1 TIGIT TLR1 TLR2 TLR4 TLR6 TLR7 TLR9 TMEM222 TMEM67 TNFRSF10A TNFRSF10B TNFRSF10C TNFRSF10D TNFRSF19 TNFRSF1B TNFRSF21 TRAF2 TREM2 TRPC5 TSPAN1 TYRO3 TYROBP UNC5B VANGL1 VIPR1 VIPR2 VLDLR XCR1
Column: Table_3.XLSX-LigmyCAFs_RecepMyeloid-Unnamed_13
Caption: of TNBC analysis using LR hunting and SingleCellSignalR were listed in Supplementary Tables 2, **3**  Click here for additional data file

Genes (297): A2M ACTR2 ADA ADAM10 ADAM12 ADAM15 ADAM17 ADAM28 ADAM9 ADM ADM2 AFDN AGRN ANGPT1 ANXA1 APOC1 APOD APOE APP AREG ARF1 ARPC5 B2M BDNF BGN BMP2 BST1 BST2 C3 C6orf15 CALM1 CALM2 CALM3 CALR CCL11 CCL13 CCL2 CCL20 CCL26 CCL28 CCL3 CCL5 CCL7 CCN1 CCN2 CD14 CD274 CD34 CD48 CD52 CD55 CD58 CD59 CD86 CD99 CEACAM6 CFH CKLF CLCF1 CLEC2B COL11A1 COL14A1 COL16A1 COL18A1 COL1A1 COL1A2 COL2A1 COL3A1 COL4A1 COL4A2 COL4A4 COL4A5 COL5A1 COL5A2 COL5A3 COL6A1 COL6A2 COL6A3 COL7A1 COL8A1 COL9A2 COMP CP CSF1 CTHRC1 CX3CL1 CXCL1 CXCL10 CXCL11 CXCL12 CXCL13 CXCL16 CXCL2 CXCL6 CXCL9 DCN DLL1 DSC2 DUSP18 EDIL3 EFEMP1 EFEMP2 EFNA3 EFNA4 EFNB1 EFNB2 EFNB3 F10 F12 F13A1 F8 FABP5 FADD FARP2 FBLN1 FBLN2 FBN1 FGF1 FGF10 FGF5 FGF7 FN1 FST FYN GAL GAS6 GDF11 GNAI2 GNAS GNB3 GPC6 GPI GSTP1 GZMB HAS2 HBEGF HEBP1 HGF HMGB1 HRAS HSP90AA1 HSP90B1 HSPA1A HSPA8 HSPG2 ICAM1 ICAM3 IGF1 IGF2 IGFBP4 IL11 IL15 IL18 IL34 IL6 IL7 INHBA IRAK4 ITGB2 ITGB3BP JAG1 JAG2 JAM3 KITLG LAMA1 LAMA2 LAMA4 LAMB1 LAMB2 LAMB3 LAMC1 LAMC3 LGALS1 LGALS3BP LGALS8 LGALS9 LIF LIN7C LRPAP1 LTBP1 LTBP3 LUM LYZ MDK MFAP2 MFAP5 MFGE8 MIA MMP1 MMP13 MMP2 MMP7 MMP9 MTMR4 NAMPT NGF NID1 NLGN2 NTF3 NTN1 NTNG2 NUCB2 NXPH3 P4HB PAPLN PDAP1 PDCD1LG2 PDGFC PDGFD PENK PGF PI3 PIGF PKM PLAT PLAU PLTP POMC PROS1 PRSS23 PSAP PSEN1 PTDSS1 PTHLH PTN PVR QDPR RARRES2 RELN RGMA RGMB RIMS2 RPS19 RPS27A RSPO3 RTN4 S100A1 S100A8 S100A9 SAA1 SEMA3A SEMA3B SEMA3C SEMA3D SEMA4B SEMA4C SEMA5A SEMA6A SEMA7A SERPINE1 SERPINE2 SERPING1 SFRP1 SLIT2 SLPI SORBS1 SPINK1 SPON2 SPP1 SPTAN1 TAC1 TCN2 TCTN1 TFPI TGFB1 TGFB2 TGFB3 TGM2 TGS1 THBS1 THBS2 TIMP1 TIMP2 TIMP3 TLN1 TNC TNFSF10 TNFSF11 TNFSF12 TNFSF13B TP53 TYROBP UBA52 UBB UBC VASP VCAM1 VCAN VCL VEGFA VEGFB VEGFC VIM WNT2 WNT5A WNT7B ZG16B
Column: Table_3.XLSX-LigmyCAFs_RecepMyeloid-Unnamed_16
Caption: of TNBC analysis using LR hunting and SingleCellSignalR were listed in Supplementary Tables 2, **3**  Click here for additional data file

Genes (316): ABCA1 ACKR1 ACKR3 ACKR4 ACVR1 ACVR1B ACVR2A ACVR2B ACVRL1 ADAM17 ADCY7 ADCY9 ADGRE2 ADGRE5 ADGRG1 ADORA1 ADORA2B ADRA2A ADRA2B ADRB2 AMFR AQP1 ASGR1 ASGR2 AXL BAMBI BEX3 BMPR1A BMPR1B BMPR2 C3AR1 C5AR1 C5AR2 CALCRL CATSPER1 CAV1 CCR1 CCR10 CCR2 CCR4 CCR5 CCR6 CCRL2 CD109 CD151 CD19 CD1A CD1B CD2 CD226 CD244 CD28 CD36 CD3D CD3G CD4 CD44 CD46 CD47 CD48 CD63 CD69 CD74 CD79A CD80 CD81 CD82 CD9 CD93 CD96 CDH19 CEACAM1 CELSR1 CHRM3 CMKLR1 CNR1 CR1 CSF1R CTLA4 CX3CR1 CXCR2 CXCR3 CXCR4 CXCR5 CXCR6 DCBLD2 DDR1 DDR2 DPP4 DSG2 DYSF EDNRA EDNRB EFNA3 EGFR ENG EPHA2 EPHB1 EPHB2 EPHB3 EPHB4 EPHB6 EPOR ERAP1 ERBB2 ERBB3 EZR F11R F2R F3 FAS FGFR1 FGFRL1 FLT1 FPR1 FPR2 FPR3 FZD1 FZD2 FZD3 FZD5 FZD6 FZD7 GALR2 GJB2 GLP2R GP1BA GP6 GPC1 GPC2 GPC4 GPR162 GPR37 GPR84 GRIN2D HAVCR2 HFE HMMR IFITM1 IGF1R IGF2R IL11RA IL15RA IL17RC IL18BP IL18R1 IL18RAP IL2RA IL2RG IL36R IL6R IL6ST IL7R INSR ITGA1 ITGA10 ITGA11 ITGA2 ITGA3 ITGA4 ITGA5 ITGA6 ITGA7 ITGA9 ITGAD ITGAL ITGAM ITGAV ITGAX ITGB1 ITGB2 ITGB3 ITGB4 ITGB5 ITGB6 ITGB7 ITGB8 JMJD6 KCNN4 KCNQ1 KCNQ3 KIDINS220 KLRC1 KLRD1 KLRF1 LDLR LEPR LGR4 LIFR LILRA4 LILRB1 LILRB2 LPAR3 LRP1 LRP5 LRP6 LRP8 LRRC4 LY96 LYVE1 MAGED1 MC1R MCAM MERTK MET MIP MRC2 MSN MYLK NCSTN NECTIN2 NEO1 NOTCH1 NOTCH2 NOTCH3 NOTCH4 NRP1 NRP2 NRXN2 NT5E NTRK2 OGFR OPRD1 PDCD1 PDCD2 PDE1B PDGFRA PDGFRB PECAM1 PGRMC1 PILRA PLAUR PLD2 PLPP6 PLSCR4 PLXNA1 PLXNA2 PLXNA3 PLXNB2 PLXNC1 PLXND1 PRLR PTGIR PTPRA PTPRC PTPRF PTPRU PTPRZ1 RAMP1 RAMP2 RAMP3 RIPK1 ROBO1 ROR1 ROR2 RPSA RTN4R RTN4RL1 RXRA RYK S1PR1 S1PR3 S1PR4 SCARB1 SCARF1 SDC1 SDC2 SDC3 SDC4 SELL SIGLEC10 SIRPA SLC40A1 SLC45A3 SMAD3 SORL1 SORT1 SPN ST14 TACR2 TFRC TGFBR1 TGFBR2 TGFBR3 THBD THY1 TIGIT TLR1 TLR2 TLR4 TLR5 TLR6 TLR7 TMEM222 TMEM67 TMPRSS6 TNFRSF10A TNFRSF10B TNFRSF10C TNFRSF10D TNFRSF11A TNFRSF11B TNFRSF12A TNFRSF13B TNFRSF13C TNFRSF19 TNFRSF21 TNFRSF25 TNFRSF8 TRAF2 TREM1 UNC5B UNC5C VANGL1 VLDLR XCR1
Column: Table_3.XLSX-LigmyCAFs_RecepMyeloid-Unnamed_17
Caption: of TNBC analysis using LR hunting and SingleCellSignalR were listed in Supplementary Tables 2, **3**  Click here for additional data file

Genes (202): A2M ADAM10 ADAM12 ADAM15 ADAM17 ADAM9 ADM ADM2 AFDN AGRN AMH ANOS1 ANXA1 APOE APP AREG ARF1 ARTN BDNF BMP4 BMP8B BST1 BTC C1QB C4B C6orf15 CALM1 CALM2 CALM3 CALR CAMP CCN1 CCN2 CD14 CD55 CD58 CD59 CDH1 CEACAM6 CFAP276 CHAD CLCF1 COL16A1 COL18A1 COL1A1 COL1A2 COL3A1 COL4A1 COL4A5 COL4A6 COL6A1 COL6A2 COL6A3 COL7A1 COL9A2 COL9A3 COMP CP CTF1 CXCL12 DCN DSC2 DUSP18 EDN1 EDN2 EFEMP2 EFNA1 EFNA3 EFNB1 EFNB2 EFNB3 EREG F13A1 F8 FADD FBLN1 FBN1 FGF10 FGF11 FGF12 FGF13 FGF14 FGF20 FGF7 FGF9 FIRRM FN1 GAS6 GDF11 GNAI2 GNAS GPC3 GPC6 GPI HAS2 HBEGF HMGB1 HPX HRAS HSP90AA1 HSP90B1 HSPG2 ICAM1 ICAM4 IGF1 IGFBP4 IL18 IL1RN IL20 INHA INHBA INHBB JAG1 KITLG LAMA3 LAMA4 LAMA5 LAMB1 LAMB2 LAMB3 LAMC1 LAMC2 LGALS1 LGALS3BP LGALS8 LIPH LRPAP1 LTB LTF LUM LYPD3 MAPK1 MDK MFGE8 MTMR4 NAMPT NDP NLGN2 NPNT NTF4 NTN1 NXPH3 OXT PAPLN PDAP1 PDGFA PDGFB PDGFC PENK PGF PIP PKM PLA2G10 PLAT PLAU PRSS23 PSAP PSEN1 PSPN PTDSS1 PTN RGMA RGMB RPS27A SEMA3B SEMA3C SEMA3E SEMA3F SEMA4A SEMA4D SEMA5A SERPINA1 SERPING1 SFTPD SORBS1 SPINK1 TAC1 TFPI TGFA TGFB1 TGFB3 TGM2 THBS1 THBS2 TIMP1 TIMP2 TNC TNFSF10 TNFSF14 UBA52 UBB UBC VCAN VEGFA VEGFB VEGFC VIM WNT2B WNT5A WNT7B ZG16B ZP3
Column: Table_3.XLSX-LigEpiLumMat_RecepMyoepi-Ligand_Epithelial_Luminal_Mature_Receptor_Myoepithelial
Caption: of TNBC analysis using LR hunting and SingleCellSignalR were listed in Supplementary Tables 2, **3**  Click here for additional data file

Genes (108): ACVR1 ACVR2A ADGRE5 ADORA1 ADORA2B AGR2 AMFR AQP1 AXL BCAM BEX3 BMPR1B BMPR2 CALCRL CAV1 CD151 CD2 CD44 CD46 CD47 CD63 CD74 CD81 CD82 CD9 CEACAM1 COL13A1 COL17A1 CXCR4 DDR1 DDR2 DSG2 EDNRA EGFR ENG EPHB1 EPHB3 EPHB4 EPHB6 EPOR ERBB2 F2R F3 FAS FGFR1 FGFR2 FZD4 GFRA1 IGF1R IGF2R IL20RA IL36R INSR ITGA11 ITGA2 ITGA2B ITGA3 ITGA6 ITGA7 ITGB1 ITGB4 JMJD6 KCNN4 KIT LIFR LPAR1 LRP1 LRP5 LRP6 MERTK MET MYLK NEO1 NOTCH2 NOTCH3 NPTN NRP1 NRXN2 NT5E NTRK2 OGFR OXTR PDE1C PDGFRB PLA2R1 PLD2 PLSCR4 PLXND1 PTPRF PTPRS RAMP1 ROR1 RPSA RYK SDC2 SDC3 SIRPA SLC40A1 SMAD3 TACR2 TGFBR3 THBD TLR5 TMEM222 TNFRSF10A TNFRSF14 TNFRSF1A VANGL1
Column: Table_3.XLSX-LigEpiLumMat_RecepMyoepi-Unnamed_1
Caption: of TNBC analysis using LR hunting and SingleCellSignalR were listed in Supplementary Tables 2, **3**  Click here for additional data file

Genes (354): A2M ACE ACTR2 ADAM10 ADAM12 ADAM15 ADAM17 ADAM28 ADAM9 ADM ADM2 AFDN AGRN AGT ALOX5AP AMH ANGPTL3 ANOS1 ANXA1 APOA1 APOC1 APOD APOE APP AREG ARF1 ARPC5 AZGP1 B2M BGN BMP2 BMP4 BMP8B BSG BST1 BTC C1QA C1QB C3 C4B C4BPA C5 C6orf15 CALM1 CALM2 CALM3 CALR CAMP CCL2 CCL20 CCL28 CCL4 CCL5 CCN1 CCN2 CD14 CD24 CD36 CD40LG CD48 CD55 CD58 CD59 CD6 CD99 CDH1 CEACAM6 CFH CGN CHAD CLCF1 CLEC3A COL14A1 COL16A1 COL18A1 COL1A1 COL1A2 COL3A1 COL4A1 COL4A2 COL4A5 COL4A6 COL5A2 COL6A1 COL6A2 COL6A3 COL7A1 COL9A1 COL9A2 COL9A3 CP CTF1 CXCL1 CXCL10 CXCL12 CXCL13 CXCL16 CXCL2 CXCL3 CXCL6 CXCL8 CXCL9 DCN DLK1 DLL1 DLL4 DSC2 DSC3 DUSP18 ECM1 EDN1 EDN2 EFEMP1 EFEMP2 EFNA1 EFNA3 EFNA4 EFNB1 EFNB2 EFNB3 EGF EPGN EREG F7 F8 FABP5 FADD FARP2 FASLG FBLN1 FGB FGF1 FGF10 FGF11 FGF12 FGF13 FGF2 FGL1 FIRRM FN1 FST GAL GAS6 GDF11 GDF5 GNAI2 GNAS GPC3 GPI GSTP1 GZMB HBEGF HEBP1 HMGB1 HPX HRAS HSP90AA1 HSP90B1 HSPA1A HSPA8 HSPG2 ICAM1 ICAM2 ICAM3 ICAM4 ICAM5 IFNG IGF1 IGF2 IGFBP4 IL10 IL15 IL18 IL1RN IL20 IL7 INHBA INHBB IRAK4 ITGB2 ITGB3BP JAG1 KISS1 KITLG LAMA3 LAMA4 LAMA5 LAMB1 LAMB2 LAMB3 LAMC1 LAMC2 LAMC3 LGALS1 LGALS3BP LGALS8 LGALS9 LIF LIN7C LIPC LIPH LPL LRPAP1 LTA LTB LTBP1 LTBP3 LTF LUM LY6G5C LYPD3 MADCAM1 MAPK1 MATN1 MDK MELTF MFAP2 MFGE8 MFNG MMP7 MST1 MTMR4 NAMPT NCAM1 NLGN2 NPB NPNT NPPC NPW NRG1 NRG2 NRTN NTF4 NTN1 NUCB2 NXPH3 OSM PAPLN PDAP1 PDGFA PDGFB PDGFC PDGFD PGF PI3 PIGF PIP PKM PLA2G10 PLAT PLAU PLTP PMCH PODXL PODXL2 POMC PON2 PROC PRSS23 PSAP PSEN1 PSPN PTDSS1 PTGS2 PTHLH PTMA PTN PVR QDPR RARRES2 REN RGMB RIMS2 RLN2 RPS27A RSPO1 RTN4 S100A1 S100A8 S100A9 SAA1 SELPLG SEMA3B SEMA3C SEMA3D SEMA3E SEMA3F SEMA3G SEMA4A SEMA4B SEMA4C SEMA4D SEMA4F SEMA4G SEMA6A SERPINA1 SERPINE2 SERPING1 SFRP1 SFTPD SLIT1 SLPI SORBS1 SPINK1 SPINT1 SPON2 SPP1 SPTAN1 SPTBN2 SYK SYTL3 TCN2 TCTN1 TF TFPI TG TGFA TGFB1 TGFB2 TGFB3 TGM2 TGS1 THBS1 THBS2 TIMP1 TIMP2 TIMP3 TLN1 TNC TNF TNFSF10 TNFSF11 TNFSF12 TNFSF13 TP53 TPH1 TSLP UBA52 UBB UBC VASP VCAN VCL VEGFA VEGFB VEGFC VIM VWF WNT3 WNT4 WNT5A WNT7B ZG16B ZP3
Column: Table_3.XLSX-LigEpiLumMat_RecepMyoepi-Unnamed_4
Caption: of TNBC analysis using LR hunting and SingleCellSignalR were listed in Supplementary Tables 2, **3**  Click here for additional data file

Genes (324): ABCA1 ACKR1 ACKR3 ACKR4 ACVR1 ACVR1B ACVR2A ACVR2B ADAM17 ADCY1 ADCY9 ADGRE2 ADGRE5 ADGRG1 ADGRL4 ADORA2B ADRA2A ADRA2B ADRB2 AGR2 ALCAM ALK ALOX5 AMFR AQP1 ASGR1 ATP6AP2 AXL BAMBI BCAM BDKRB2 BEX3 BMPR1A BMPR1B BMPR2 CACHD1 CACNA1C CAV1 CCR10 CCR8 CCRL2 CD109 CD151 CD2 CD226 CD247 CD36 CD4 CD40 CD44 CD46 CD47 CD48 CD63 CD69 CD72 CD74 CD79A CD81 CD82 CD9 CD96 CDH2 CEACAM1 CELSR1 CLEC2B CMKLR2 CNR1 CNTFR COL13A1 COL17A1 CRHR1 CRLF1 CSPG4 CXCR2 CXCR4 CXCR6 DCBLD2 DDR1 DDR2 DRD2 DSG2 DYSF EDNRA EDNRB EFNA3 EGFR ENG EPHA1 EPHA2 EPHA4 EPHA7 EPHB1 EPHB2 EPHB3 EPHB4 EPHB6 EPOR ERAP1 ERBB2 ERBB3 ESAM F11R F2R F3 FAS FCGR2A FGFR1 FGFR2 FGFR3 FGFRL1 FLT1 FZD1 FZD10 FZD2 FZD3 FZD5 FZD6 FZD7 FZD8 GFRA1 GFRA2 GLP1R GPC1 GPC2 GPC4 GPIHBP1 GPR37 GPR75 GRM7 HAVCR2 HFE HMMR HTR2A HTR7 IFITM1 IFNGR1 IFNGR2 IGF1R IGF2R IL10RB IL15RA IL17RC IL18BP IL1R1 IL1R2 IL1RAPL1 IL20RA IL22RA1 IL2RA IL2RB IL2RG IL36R IL6ST IL7R INSR ITGA1 ITGA11 ITGA2 ITGA2B ITGA3 ITGA4 ITGA5 ITGA6 ITGA7 ITGA9 ITGAE ITGAV ITGB1 ITGB2 ITGB3 ITGB4 ITGB5 ITGB6 ITGB8 JMJD6 KCNN4 KCNQ1 KCNQ5 KDR KIT KLRG1 KREMEN1 LDLR LEPR LGR4 LGR5 LGR6 LIFR LILRB1 LILRB2 LPAR1 LPAR2 LPAR3 LRP1 LRP11 LRP4 LRP5 LRP6 LTBR MAG MC1R MCAM MERTK MET MMP24 MRC2 MST1R MYLK NCSTN NECTIN2 NEO1 NGFR NOTCH1 NOTCH2 NOTCH3 NOTCH4 NPTN NRP1 NRP2 NRXN1 NRXN2 NRXN3 NT5E NTRK2 OCLN OSMR P2RX7 PDE1C PDGFRA PDGFRB PECAM1 PGAP6 PGRMC1 PILRA PLA2R1 PLAUR PLD2 PLPP6 PLSCR4 PLXNA1 PLXNA2 PLXNB1 PLXNB2 PLXND1 PRLR PROCR PTPRA PTPRF PTPRM PTPRS PTPRU PTPRZ1 RAMP1 RAMP2 RET RHBDL2 RIPK1 ROBO1 ROBO3 ROR1 ROR2 RPSA RTN4R RXRA RYK S1PR1 S1PR3 S1PR5 SCARB1 SCN4A SCN8A SDC1 SDC2 SDC3 SDC4 SELE SELL SELP SIRPA SLC40A1 SLC45A3 SMAD3 SORL1 SORT1 SPN ST14 TFRC TGFBR1 TGFBR2 TGFBR3 THBD THY1 TIGIT TLR1 TLR2 TLR4 TLR5 TMEM222 TMEM67 TMPRSS6 TNFRSF10A TNFRSF10B TNFRSF10D TNFRSF11A TNFRSF11B TNFRSF12A TNFRSF14 TNFRSF19 TNFRSF1A TNFRSF1B TNFRSF21 TRADD TRAF2 TRAF3 TSPAN1 TYRO3 UNC5B UNC5C VANGL1 VIPR1 VIPR2 VLDLR ZNRF3
Column: Table_3.XLSX-LigEpiLumMat_RecepMyoepi-Unnamed_5
Caption: of TNBC analysis using LR hunting and SingleCellSignalR were listed in Supplementary Tables 2, **3**  Click here for additional data file

Genes (91): ACTR2 ADAM10 ADAM15 ADAM17 AFDN ANXA1 APOD APP AREG ARF1 ARPC5 AZGP1 B2M CALCB CALM1 CALM2 CALM3 CALR CCN1 CCN2 CD55 CDH1 CEACAM6 CGN COL16A1 COL9A2 COL9A3 DSC2 DUSP18 EDN1 EFEMP1 EFNA1 EFNA4 EFNB1 FARP2 GNAI2 GNAS GPI GSTP1 HMGB1 HRAS HSP90AA1 HSP90B1 HSPA8 ICAM1 ICAM3 ICAM5 IGFBP4 IL15 INHBA INHBB JAG1 LAMB2 LAMB3 LGALS1 LGALS3BP LRPAP1 LYPD3 MDK MELTF NPNT PCSK9 PIP PKM PLAT PLAU PSAP PTHLH QDPR RPS27A RTN4 SEMA3E SEMA4A SEMA4F SERPINA1 SERPING1 SFRP1 SPINT1 SPP1 SPTAN1 TGFB2 TGM2 TGS1 THBS1 TNF UBA52 UBB UBC VEGFA VEGFB WNT7B
Column: Table_3.XLSX-LigEpiLumMat_RecepMyoepi-Unnamed_8
Caption: of TNBC analysis using LR hunting and SingleCellSignalR were listed in Supplementary Tables 2, **3**  Click here for additional data file

Genes (83): ACVR1B ACVR2A ADCY9 ADGRE5 ADGRG1 ADORA1 ADRB2 AGR2 AMFR BAMBI CAV1 CD151 CD44 CD46 CD47 CD74 CEACAM1 CHRM3 COL17A1 DSG2 DYSF EDNRA EFNA3 EGFR ENG EPHA4 EPHB4 ERBB2 ERBB3 ERBB4 F11R FZD2 GPR37 HFE HMMR IL15RA ITGA5 ITGA6 ITGAE ITGAV ITGB1 ITGB2 ITGB4 KCNN4 KLRD1 LDLR LEPR LRP1 LRP5 LRP6 LRP8 MYLK NECTIN2 NOTCH2 NOTCH3 NPTN NRP1 NRP2 OCLN PLAUR PLXNA1 PLXNB2 PTPRA PTPRF RAMP1 RAMP2 RET RPSA RTN4R RXRA SDC1 SDC2 SDC4 SIRPA SORT1 ST14 TFRC TGFBR2 TGFBR3 TNFRSF1A TRADD TRAF2 TSPAN1
Column: Table_3.XLSX-LigEpiLumMat_RecepMyoepi-Unnamed_9
Caption: of TNBC analysis using LR hunting and SingleCellSignalR were listed in Supplementary Tables 2, **3**  Click here for additional data file

Genes (189): ACTR2 ADAM12 ADAM15 ADAM17 ADAM9 ADM ADM2 AFDN AGRN ANOS1 ANXA1 APOE APP AREG ARF1 ARPC5 AZGP1 B2M BCAN BGN BMP4 C1QB C3 C6orf15 CALM1 CALM2 CALM3 CALR CCL2 CCL7 CCN1 CCN2 CD14 CD24 CDH1 CEACAM6 CGN CLCF1 COL16A1 COL18A1 COL1A1 COL3A1 COL4A5 COL4A6 COL5A2 COL6A1 COL6A3 COL7A1 COL8A1 COL9A2 COL9A3 CTF1 CXCL1 CXCL11 CXCL12 CXCL8 DCN DSC2 DUSP18 EBI3 ECM1 EDN1 EFEMP1 EFEMP2 EFNA1 EFNA4 EFNB2 EREG FABP5 FADD FARP2 FBLN1 FGF13 FGF18 FGF21 FGF7 FGG FN1 GAS6 GNAI2 GNAS GPI GSTP1 HBEGF HMGB1 HPX HRAS HSP90AA1 HSP90B1 HSPA8 ICAM1 ICAM4 IGF1 IGFBP4 IL18 IL1B IL1RN IL20 INHBB JAG1 LACRT LAMA3 LAMA5 LAMB2 LAMB3 LAMC1 LAMC2 LGALS1 LGALS3BP LGALS8 LIF LIN7C LRPAP1 LTF LUM LY6G5C LYPD3 MAPK1 MDK MELTF MFGE8 MMP1 MMP7 MTMR4 NCAM1 NRG2 NTF4 NUCB2 PAPLN PDGFB PI3 PIP PKM PLAT PLTP PRSS23 PSAP PSEN1 PSPN PTHLH RLN2 RPS27A RTN4 SAA1 SEMA3B SEMA3C SEMA3E SEMA4A SEMA4B SEMA4C SEMA4D SEMA5A SEMA6A SERPINA1 SERPINE2 SERPING1 SFRP1 SPINT1 SPP1 SPTAN1 TCTN1 TF TFPI TGFA TGFB1 TGFB2 TGFB3 TGM2 TGS1 THBS1 TIMP1 TIMP2 TIMP3 TNC TNF TNFSF10 TNFSF12 TP53 UBA52 UBB UBC VCAN VEGFA VEGFB VEGFC VIM VWF WNT3 WNT5A
Column: Table_3.XLSX-LigEpiLumMat_RecepMyoepi-Unnamed_16
Caption: of TNBC analysis using LR hunting and SingleCellSignalR were listed in Supplementary Tables 2, **3**  Click here for additional data file

Genes (148): ABCA1 ACKR1 ACVR1 ACVR2A ACVRL1 ADAM17 ADGRG1 ADRB2 AGR2 AMFR AQP1 ASGR1 BCAM BEX3 BMPR1A BMPR2 CACHD1 CACNA1C CALCRL CAV1 CD109 CD151 CD44 CD46 CD47 CD48 CD63 CD74 CD81 CD82 CD9 CD93 CEACAM1 CELSR1 COL17A1 DCBLD2 DDR1 DDR2 DSG2 EDNRA EGFR ENG EPHA2 EPHA4 EPHB1 ERAP1 ERBB2 F11R F3 FAS FGFR1 FGFR2 FZD3 FZD4 FZD6 FZD7 FZD8 GPC1 IFITM1 IGF1R IL17RC IL18BP IL1R1 IL1RAP IL20RA IL27RA IL6ST ITGA11 ITGA2 ITGA3 ITGA5 ITGA6 ITGA9 ITGAV ITGB1 ITGB4 ITGB6 ITGB8 KCNN4 LDLR LIFR LRP1 LRP5 LRP6 LY96 MCAM MERTK MET MYLK NCSTN NECTIN2 NGFR NOTCH2 NOTCH3 NOTCH4 NPTN NRP1 NRP2 NTRK2 PDE1C PECAM1 PGAP6 PLAUR PLD2 PLPP6 PLSCR4 PLXNA1 PLXNA4 PLXNB1 PLXNB2 PTGIR PTPRA PTPRF PTPRM RAMP1 RAMP2 RAMP3 RHBDL2 RIPK1 ROBO1 ROBO3 RPSA RTN4R RXRA RYK SCARB1 SDC1 SDC2 SDC3 SDC4 SELP SIRPA SMAD3 ST14 TFRC TGFBR2 TMEM222 TMEM67 TNFRSF10A TNFRSF10B TNFRSF10D TNFRSF11B TNFRSF12A TNFRSF1A TNFRSF21 TRADD TRAF2 TSPAN1
Column: Table_3.XLSX-LigEpiLumMat_RecepMyoepi-Unnamed_17
Caption: of TNBC analysis using LR hunting and SingleCellSignalR were listed in Supplementary Tables 2, **3**  Click here for additional data file

Genes (143): A2M ADAM15 ADAM17 ADM AGRN ANGPT1 ANXA1 APOC1 APOD APOE APP ARF1 ARPC5 AZGP1 B2M BGN BST1 CALM1 CALM2 CALR CCL2 CCL28 CCL5 CCN1 CCN2 CD14 CD200 CD58 CD59 CD99 CDH1 COL14A1 COL16A1 COL18A1 COL1A1 COL1A2 COL2A1 COL3A1 COL4A1 COL4A2 COL4A3 COL6A1 COL6A2 COL7A1 COL8A1 COL9A2 CXCL12 CXCL2 CXCL3 DCN DSC3 DUSP18 EDIL3 EFEMP2 EFNA1 EFNA4 EGF FBN1 FGF1 FGF7 FN1 FST GDF11 GNAI2 GNAS GPC3 GPI GSTP1 HEBP1 HMGB1 HSP90AA1 HSP90B1 HSPA1A HSPA8 ICAM1 IGFBP4 IL17B IRAK4 JAG1 JAG2 LAMA1 LAMA4 LAMA5 LAMB3 LAMC1 LAMC2 LGALS1 LGALS3BP LGALS8 LRPAP1 MDK MFGE8 NAMPT NTF3 NTF4 NTN1 NUCB2 P4HB PDAP1 PDGFA PDGFC PDGFD PGF PKM PLAT PLAU PLTP PROS1 PRSS23 PSAP PSEN1 PTMA PTN RGMA RPS27A RTN4 S100A1 SAA1 SEMA3C SEMA4A SEMA4C SEMA4F SEMA5A SERPING1 SFRP1 SLPI SORBS1 TCTN1 TF TGS1 THBS1 TIMP1 TIMP2 TIMP3 TLN1 TNC UBA52 UBB UBC VCAN VCL VIM ZG16B
Column: Table_3.XLSX-LigMyoepi_RecepEpiLumMat-Ligand_Myoepithelial_Receptor_Epithelial_Luminal_Mature
Caption: of TNBC analysis using LR hunting and SingleCellSignalR were listed in Supplementary Tables 2, **3**  Click here for additional data file

Genes (155): ABCA1 ACKR1 ACKR2 ACKR4 ACVR1 ACVR1B ACVR2A ACVR2B ADAM17 ADCY1 ADRA2A ADRB2 AGTR1 AMFR AQP1 AXL BCAM BEX3 BMPR1A BMPR2 CALCRL CAV1 CCR10 CCR3 CD151 CD2 CD200R1 CD247 CD36 CD4 CD44 CD46 CD47 CD63 CD69 CD74 CD81 CELSR1 CXCR4 DDR1 DSG2 EPHA1 EPHA10 EPHA2 ERAP1 ERBB2 ERBB3 ERBB4 FAS FGFR1 FGFRL1 FZD6 FZD8 GPC1 GPC4 GPR162 GPR37 GRM3 HFE IGF1R IGF2R IL17RB IL17RC INSR ITGA10 ITGA2 ITGA3 ITGA5 ITGA6 ITGA9 ITGAE ITGAV ITGB1 ITGB2 ITGB4 ITGB5 ITGB6 ITGB8 KCNN4 KLRG1 LDLR LEPR LILRB2 LINGO1 LPAR3 LRP1 LRP2 LRP5 LRP6 MAG MET MRC2 MYLK NCSTN NEO1 NOTCH1 NOTCH2 NOTCH3 NOTCH4 NRP1 NRP2 NTRK2 NTRK3 OPRD1 PDE1A PDE1C PDGFRA PDGFRB PILRA PLAUR PLD2 PLPP6 PLSCR4 PLXNB1 PLXNB2 PLXND1 PTPRA PTPRF PTPRM PTPRS PTPRU RAMP2 RIPK1 RPSA RTN4RL1 RXRA S1PR3 SCARB1 SDC1 SDC2 SDC3 SDC4 SMAD3 SORL1 SORT1 ST14 TFRC TGFBR1 TGFBR2 THBD TLR1 TLR2 TLR4 TLR5 TMEM222 TMEM67 TMPRSS6 TNFRSF10A TNFRSF11B TNFRSF19 TRAF2 TSPAN1 VANGL1 VIPR1 VLDLR
Column: Table_3.XLSX-LigMyoepi_RecepEpiLumMat-Unnamed_1
Caption: of TNBC analysis using LR hunting and SingleCellSignalR were listed in Supplementary Tables 2, **3**  Click here for additional data file

Paper: PMC8420858 (part 6 of 13)
